Paper: PMC8717684
Source: Rummagene, which extracts columns of genes from supplementary tables. Genes are given as human symbols even where the study used another organism, and not in the table's order.

Column: v1.xml-TABLE_4-Unnamed_0
Genes (7): AHNAK2, GNGT1, NTM, SYNE2, TJP2, TUBA1B, UCHL1
